Paper: PMC9167818
Gene lists read by software from the paper's tables and supplementary files (Rummagene). Names were converted to human gene symbols, whatever the organism studied; row order is not kept.

Column: 41419_2022_4981_MOESM1_ESM.doc-3-B
Caption: skin samples were obtained adjacent to a normal scar during scar revision surgery. Tables **S1**  Supplementary material
Genes (5): CCL24 IL2 IGFBP3 TNFRSF11B CCL8

Column: 41419_2022_4981_MOESM1_ESM.doc-3-C
Caption: skin samples were obtained adjacent to a normal scar during scar revision surgery. Tables **S1**  Supplementary material
Genes (5): IL3 IGFBP4 CCL26 EGF CCL7

Column: 41419_2022_4981_MOESM1_ESM.doc-3-D
Caption: skin samples were obtained adjacent to a normal scar during scar revision surgery. Tables **S1**  Supplementary material
Genes (5): IGF1 IL4 FGF4 PGF ANG

Column: 41419_2022_4981_MOESM1_ESM.doc-3-F
Caption: skin samples were obtained adjacent to a normal scar during scar revision surgery. Tables **S1**  Supplementary material
Genes (5): LIF CXCL9 FGF7 OSM IL6

Column: 41419_2022_4981_MOESM1_ESM.doc-3-G
Caption: skin samples were obtained adjacent to a normal scar during scar revision surgery. Tables **S1**  Supplementary material
Genes (5): THPO IL7 TIMP1 FGF9 TNFSF14

Column: 41419_2022_4981_MOESM1_ESM.doc-3-I
Caption: skin samples were obtained adjacent to a normal scar during scar revision surgery. Tables **S1**  Supplementary material
Genes (5): CCL5 CX3CL1 CSF2 MIF IL10
